Paper: PMC8386163
Source: Rummagene, which extracts columns of genes from supplementary tables. Genes are given as human symbols even where the study used another organism, and not in the table's order.

Column: 11262_2021_1865_MOESM5_ESM.docx-0-Gene
Caption: Supplementary Table 1. qRT-PCR primers used to measure the expression of innate-immune-response genes. Supplementary file5 (DOCX 25 KB)
Genes (6): GAPDH, IFIH1, IFNB1, IFNL1, RIGI, TLR3
